Paper: PMC5301007
Source: Rummagene, which extracts columns of genes from supplementary tables. Genes are given as human symbols even where the study used another organism, and not in the table's order.

Column: fnagi-09-00020.nxml--Gene_locus
Genes (5): CCDC62, FGF20, RIT2, GCH1, GPNMB
